Gene lists read by software from the paper's tables and supplementary files (Rummagene). Names were converted to human gene symbols, whatever the organism studied; row order is not kept.

Genes (488): RPL28 S100A14 MRPL58 RPS25 MAGEB2 PPM1A RBM10 HSPA9 TIMM23B EIF3B RPL9 RPS3A CAD YBX1 MYL12A PTBP1 PSMB2 UPF1 EEF1A2 RPS16 MRPL16 FAR1 YWHAE ZNRD2 PDE6H KRT13 ARG1 SLC7A5 MRPL49 PSMC3 PDIA6 SPATA2L VCP ROCK2 RPS3 ATP5F1B IPO8 MYH13 RARS1 MRPL18 SF3B4 MYO1B PLEC RAB3D SNRPD2 KRT16 PSMB1 ACAP2 YBX3 SPTBN1 MRPL1 RPL37A RPS19 ERLIN2 ODR4 EFTUD2 SF3B6 SYNCRIP HSP90AA1 CLTC KRT1 COL1A1 KRT8 MAT2A PGAM5 RBBP4 RPS2 RPL13 GALK1 HNRNPA1 BCLAF1 HSPA1A FYCO1 SRP14 DNAJA1 COL6A5 ACAT1 KRT4 MICU3 DHCR7 GAPDH MYL1 TUBB TCP1 RPS4X SERPINH1 STAU1 NPM1 FAU CCAR2 NF2 DIMT1 PCBP2 RPL21 PSMD2 KRT9 LGALS1 FLG2 ZNF609 CHERP ALYREF IVNS1ABP HDX MSH6 OTUD4 EEF2 WDR77 ACTB HRNR ATP2A3 KRT23 EIF3M CIT ROCK1 PSMD3 MRPL13 MCM7 KRT78 CPA4 CEPT1 ANKFY1 EEF1G RPL22 RPL8 ABLIM1 ILF3 MRPL21 HAL BAG2 H2BC3 RPS6 SUGT1 SSB PKP1 RPL13A FHL2 MAP1B DNAJA2 EIF4A2 PCNA RPS21 RPL35A RPS24 PSMA3 RPL19 CACYBP VIM DNAJB2 RPL6 MRPL46 LYZ PPIB USP10 DNAJB6 RPL32 EIF3L SNRPA1 NAP1L1 DDX39B KRT25 PABPC1 LGALS7 RPL18 KRT17 KRT77 PARP1 HNRNPAB SLC25A3 PHB2 PSMC5 RTCB EIF4G1 PSMD13 MVP SRSF1 SRSF6 TIMM21 HNRNPH1 OGT CCT2 RPL34 MRPL12 PSMD1 MUCL1 CFAP44 TUBA4A MRPS30 CCT3 SF3A1 CNTNAP3 MRPL11 RPL15 TUBB3 EIF2S1 ALOX12B NOP2 SPINDOC KCTD17 KRT72 KRABD2 AIMP1 DDX47 SLC4A1AP TRAF2 PRMT1 IARS1 MRPL4 USP15 S100A9 TUBB6 PFKFB2 TAB3 H2BC12 MRPS18A DOCK10 AHNAK PRKDC HSPA5 GRSF1 PSMA4 KIF11 PFKFB3 HSPA6 SART1 RPLP2 TUBB4B UBQLN1 KRT12 RPS7 MYH9 MATR3 CCSER1 CLNS1A G3BP2 SETX WDR5 ILF2 RPL24 SLAIN2 PSMC6 TRIP6 RPL29 RNF213 SERBP1 EIF3H DSP TMEM33 CDC37 CTPS1 KRT5 BRAF EEF1D SSR4 KRT2 TAB1 BMS1 CAPRIN1 BCAS2 KCTD2 EIF3F H1-0 ATAT1 DYNC1H1 MRPL2 PHB1 DCD H1-2 COL1A2 G3BP1 PABPC4 EIF4B CDSN PSMD11 MRPL15 FLG BLMH RPS11 FABP5 H1-4 RBMX RPS15A MLLT11 RPL14 DNAJC13 LCN1 RPL10 AIFM1 HNRNPUL1 CALML5 EIF3K CCT5 RACK1 RPS17 RPL12 PRMT5 TSLIG3B SRSF3 KRT6A RPL10A LTF RPL5 MTMR14 PDE4DIP DHX9 FASN CCDC87 EIF3C CHLSN CSE1L PSMA1 RPS4Y1 JAK1 TUFM KRT6B HSPB1 EEF1B2 EIF3D CASP14 KRT84 STK38L H2AC12 HNRNPC PPM1B KARS1 DDX5 DCTN1 PIP PGK1 IMPDH2 RPL11 SNRPF SPIN3 SLC3A2 YWHAB ACSL3 HNRNPR TUBA1C H4C1 THRAP3 PRRC2A DSC3 CAT RPS10 UNC45A RPL23 ECM1 RPL30 HNRNPH2 RPS12 ARHGAP31 MTHFD1L ACO1 TRIM21 SBSN KPRP TARDBP HNRNPM RPL36 CCDC170 PSMA6 CCT8 CCT4 CALM1 ATAD3A SPATA2 MRPL37 EIF2S2 RPS13 DHX38 SFXN3 PRPF31 SNRPD3 CSTA ACTR1A PRDX1 U2SURP RPL7 MDH2 DHX30 VARS1 TFAM RPL17 KRT27 ACTR1B HNRNPU MRPL20 ALB SPIN1 PSMC2 ILK POF1B EPRS1 DDX3X JUP MAGED2 PRPF19 HSP90AB1 HNRNPL NONO EIF3A HNRNPF SF3B1 SEC61A1 NCCRP1 SERPINB3 RPL23A CAPZA1 ATP1A1 PABPC1L ELAVL1 RPS14 GSDMA IGF2BP2 MOB1B SLC25A13 RPL35 DNAJB11 STK38 HNRNPD PRDX2 YWHAZ SRSF5 SF3B2 RPS20 RPL7A SERPINB12 KRT80 ZYX TUBA8 KCTD5 LGALS3 S100A8 SND1 DSC1 DDX17 KRT19 EIF3G HSPH1 TUBB4A CDC5L SNRPD1 TAB2 RUVBL2 E2F7 FLNA WARS1 RPS27 HSPD1 SLC25A5 FMR1 RPLP1 MGA MRPL47 MRPL43 ERH TUBB2B TRA2B SF3B3 RPL27 RBM17 FUS RAN EIF4E ANXA2 PRRC2C PSMC1 HADHB SFPQ FLNC RPSA SNRPN PCBP1 DARS1 LMNA MRPL22 AZGP1 PSMA7 KRT71 KRT34 RPS9 TGM1 CYLD FARSA DDB1 CCT6A ENO3 NUCLEOLIN DSG1
Column: mmc2.xlsx-Sheet1-Unnamed_2
Caption: CYLD ΔB-box sample, indicating that the interaction depends on the CYLD B-box (Figure 1E; **Table S1**)  Table S1. Mass Spectrometry Analysis of CYLD Interactome

Paper: PMC5031558
